Paper: PMC9839450
Source: Rummagene, which extracts columns of genes from supplementary tables. Genes are given as human symbols even where the study used another organism, and not in the table's order.

Column: 41588_2022_1261_MOESM4_ESM.xlsx-Table_S1-Screen_hits-Gene; 41588_2022_1261_MOESM4_ESM.xlsx-Table_S7-sgRNA_hits-Gene
Caption: We performed two independent genome-wide screen replicates in the human beta cell line EndoC-βH**1**  Supplementary Table 1—Screen hits. Supplementary Table 2—Prioritized causal genes for T2D based on integration with T2D effector gene predictions. Supplementary Table 3—Human tissue donor details. Supplementary Table 4—Resources. Supplementary Table 5—RNA-seq. Supplementary Table 6—Islet donor. Supplementary Table 7—sgRNA hits. Supplementary Table 8—Screen_all sgRNA
Genes (578): RPL18A EXOSC9 CSTF2 FBXL2 SLF2 IL1R2 DUSP10 TMEM256 ARAP1 ARL10 SH3GL2 PPA2 CHD4 CYREN CHST8 PPP6R3 SRD5A3 INTS6 MED23 DEDD2 TAGLN DERL2 AGPS HNRNPM WDR81 CRB3 KANK1 IQSEC1 MED4 SLC35G2 AGO1 PRKAA1 ATP6V1C1 PRSS23 MGA SLX4 NAA40 ASAP1 SERPINH1 CDK5RAP3 TOMM6 DDX56 WDR7 MYO9A USP6NL DDX23 WASF2 WDR27 STEEP1 ZNF426 NPY CFAP410 RBM43 AURKA OSBPL7 SAE1 PRKCD SERPINA6 SFR1 TTYH3 BTBD10 ANXA10 NAV1 MTIF2 MRPS24 MARCHF9 GPR137 IREB2 NME3 DOP1B POLD2 RCC2 SLC2A2 GPS1 ZDHHC4 TMEM86B PSMB2 ADGRV1 ATP5PD CREB3 DGAT1 NUP58 MBD2 DDX3Y BTBD2 TCF19 ZGLP1 DVL2 XYLT2 NSF DCUN1D4 PGBD4 MRPL16 MAGOH RAD52 DNAJC1 PHACTR2 TBK1 RPUSD1 POLR2G KALRN ZNF846 GEMIN6 ANTXR2 MBNL1 SIPA1L2 RPF1 ARB2A ZNF684 PIBF1 NRAS NCOA6 IFT88 DPYSL2 SHQ1 VIL1 MARCHF3 GALNT7 HOMER2 F2R PAFAH1B1 ANKRD7 TAF7 RPL12 NDUFAF2 GSDMB MLH3 RBP1 IGF2 MMP16 PTPN1 RAP1A FRMD5 ZNF214 DUSP3 GEMIN8 HSPA8 POP4 CHRNA5 TSHZ2 RPL10A POLM CALY RELB SLC8B1 SLC25A10 GPSM2 ZCCHC2 ABRAXAS2 PRPF38A RBBP6 BTN3A1 DHX36 HMGXB4 PPP2R3A FBXO16 GLI4 EPB41L1 HUWE1 ELAVL1 RAB14 RPL35 JARID2 IBTK SLC25A43 TEX10 PCED1A INS TMEM39B UBE2C LETMD1 SLMAP RPUSD2 AP1S1 PHF8 MVK SYDE2 FTSJ1 ZNF608 TIGD2 PLK1 LTO1 JAKMIP2 PITPNM2 PEX10 PPP1R15B FBXO46 LMBR1L AGO4 RITA1 MEAK7 SLC25A19 PTS PSMC4 IER2 SOCS7 CALCOCO2 RBMS1 RNF115 GPAA1 TSTD1 PGLS SGTB TRPM2 LRRN3 PCNT LRRC61 SCRIB ZNF616 DUSP4 ZFP30 FSTL3 LONRF1 DOK4 DNAJC4 EID2B GALE BLCAP SAMD4A TRIM39 FAM184A SLC16A10 STAM CAT WIPF1 AAAS CHODL NECAB2 NCOA4 ZNF503 HNRNPDL SIN3A SLC44A3 DUSP18 DDAH2 SLC29A4 YPEL5 SMIM5 SEMA4F ZNF24 WDR35 ZNF432 CDH16 ADCY6 ZNF821 TAP1 ZNF524 TAF8 ANKRD13D MID1 NDUFAF4 TBC1D19 LYSET TPP1 WDR83 ZCCHC4 BTF3L4 GNL3 HAUS2 GMEB1 PELO LOXL4 HDGF DPCD SGPP2 AMER3 PLA2G4C FKBP14 MESD ADAMTS5 SMURF2 PRKAB1 DOK1 ASXL3 GSN SPATA24 FADS1 TRIM41 NUP54 STARD4 FLII PLPP3 OSBP2 PTP4A1 F3 PCMT1 HM13 RPUSD3 SLC10A3 SP1 DMTN MED11 FBXW8 AGPAT5 CEP15 SLC25A39 WDFY1 KIAA1586 TNFRSF11A EP300 MRPS25 ARL6IP6 DPYSL5 ASCC3 SLC7A1 GBP3 SSTR1 SQSTM1 PRPF18 CEP43 INTS6L TAPBPL CETN3 PLPP6 HARS2 GRB2 CMTM6 H2BC12 BICRAL HEXIM2 METTL5 SOWAHC ITM2C EIF3J EIF2D ZNF510 ZNF141 TENM2 SUSD6 ALG2 RSPRY1 SCO2 EXOSC3 PSEN1 GJD2 LAMC1 VAMP4 CPM GPR119 NUDT14 FBXO22 TMEM68 ARNT2 CDC50B NDUFA1 FUT4 TNPO3 PRXL2A ANXA13 FFAR1 ANO6 CNBP KREMEN1 ASH2L TMEM132D AGO3 ABCB6 MRPL28 PPP2R3C ACTN1 SSR2 CEMIP2 ARMCX5 TM2D2 SMC3 CDYL2 TUBE1 CBR4 SMTN BMPR1A MPST MB21D2 SMURF1 ATP5ME SMC1A NUDT3 QDPR ABHD8 USP14 CDK5R2 IPO4 REXO2 RND3 FGFR3 MOB1B ZBTB22 IRS2 GPM6A RAB19 ZBTB24 PDE4D C14orf39 ZNF654 TIAM1 CAPN7 NOL8 SLC6A8 COL4A1 CIP2A MRPL19 GLCE RRAGB DNAJB7 ANKRD46 PBX3 SON PRDM10 RTN3 FBXO21 PANK3 PALM2AKAP2 ANP32E IKBKG PLCL2 RPS6KC1 PARVA LAS1L RSPH9 ZNF529 COL1A1 RAB11FIP3 CALM3 PCDHA2 C1orf198 PARP12 SRRM1 CYB561D2 PKM UBE2J1 PBK CHTOP RPL10 NUP188 RNPS1 C2orf76 CFLAR RDX DCAF13 TIMM23 AIMP2 CIAO1 BORCS6 HDDC3 MTERF3 UBE4B ARIH2 CEP85L PHETA1 ZNF155 ARF1 PSAP MRPL53 TIPE1 SERTAD2 NISCH USP12 SLC25A12 CTNNA2 SDCCAG8 INPP5J OTUB1 ADNP LURAP1L ARL14EP HDAC2 NKX2-2 MAFG TAF3 CARHSP1 SLC7A6 MPDU1 INKA2 RAI14 NOC2L EIF3B B4GALNT4 MIPEP ZNF550 ANAPC5 GATAD1 MIF TP53BP2 VPS37A GRIP1 NPHP4 NLK MED18 SAMTOR MAPK1 SRRM3 ZCCHC9 RAD23A MTURN NUP107 DPH1 ATP8B2 PALLD RSRC1 SLC2A11 QSOX2 LHFPL6 NOL4L FERMT2 SLC27A5 ZPR1 PDCD11 ZNF101 USP45 ACO2 COX19 FDX1 GJD3 FIBP GABRB3 TCEAL4 SYNJ1 TENT5C FBXO48 ZNF672 TMEM144 CACNB3 CPNE4 TMX4 EIF3D SLC7A2 SLC25A40 C11orf21 POLH KNL1 DLL3 MCCC1 DHRS1 PRKD1 NIPBL SIDT2 C3orf70 PSME4 CNPY2 RLIG1 PARN BAZ2B GINS3 ZNF329 SLC45A4 ZNF404 AP5S1 TSPAN2 CCDC66 UBR1 COP1 AGPAT2 LCAT COA5 ACTR3B PEX13 TRIM45 RBM19 PCGF5 IKZF4 FPGS TBC1D4 PLD3 RUFY1 IFNGR2 CERT1 FLNB CDK5RAP2 TEX2 UBE2D1 HBS1L PDS5A CLK4 SLC7A5 MED13L DHX8 DOCK7 SMYD5 SMARCC1
